Paper: PMC8605524
Source: Rummagene, which extracts columns of genes from supplementary tables. Genes are given as human symbols even where the study used another organism, and not in the table's order.

Column: 12920_2021_1112_MOESM6_ESM.xlsx-Sheet1-Unnamed_1
Caption: included RAN, PEBP1, KRT8, DSP, DDR1, and CLDN4 variables (Likelihood ratio test p-value = 0.000101**6**)  Additional file 6. The EMT subnetwork cox-PH results. The cox-PH analysis was implemented for the EMT subnetwork genes. The selected genes, coefficients, and p-values were reported
Genes (6): CLDN4, DDR1, DSP, KRT8, PEBP1, RAN

Column: 12920_2021_1112_MOESM2_ESM.xlsx-Sheet1-Unnamed_1
Caption: adjusted p-values and logarithm of fold changes were reported in Additional files 1 and **2**  Additional file 2. Turquoise (EMT) subnetwork. The list of genes, module membership, the logarithm of fold change, differential analysis. adj-p.value, and gene-significance statistics
Genes (22): AGR2, CLDN4, CRIP1, DDR1, DSP, DYNC2I2, EEIG1, ELF3, EPCAM, EZR, JUP, KRT18, KRT19, KRT8, LRPPRC, MLPH, PEBP1, PSMD8, RAN, SNRPC, SPTAN1, TACSTD2

Column: 12920_2021_1112_MOESM1_ESM.xlsx-Sheet1-Unnamed_1
Caption: out. The differential expression analysis was implemented after the normalization step (FDR < 0.05) [**1**]  Additional file 1. Midnightblue (immune) subnetwork. The list of genes, module membership, the logarithm of fold change, differential analysis. adj-p.value, and gene-significance statistics
Genes (35): ACRBP, AKAP19, BIN2, CAVIN2, CCL5, CLEC1B, DAB2, F13A1, FYB1, GFI1B, GNG11, HLA-E, ICAM2, ITGA2B, LAT, LPAR5, MAX, MPIG6B, MYLK, NRGN, P2RX1, PF4, PRKCB, PRR29, PTCRA, PTGS1, RGS18, RUFY1, SELP, SLC2A3, TLN1, TSPAN33, TUBA4A, TUBB1, WIPF1
